Paper: PMC10749962 (part 5 of 7)
Gene lists read by software from the paper's tables and supplementary files (Rummagene). Names were converted to human gene symbols, whatever the organism studied; row order is not kept.

Column: Table_1.xlsx-Table_S4-Unnamed_23
Caption: 1A  from GSE155698 (24). Based on canonical cell markers mentioned in Methods ( **Table S1**)  Click here for additional data file
Genes (1801): METTL3, VASP, ZNF644, PRDM2, PDLIM7, CAMK2G, WIPF2, MTURN, RASA2, PIP4K2A, PMPCA, IP6K2, G3BP1, RXRB, WAS, HDC, DENND4B, PTEN, ATP2C1, EPC1, SNX14, RASAL3, BTAF1, AP2A1, NFATC3, PLAGL1, MFSD11, PJA2, RAB37, KDM3A, SNRNP200, DIS3, THOC2, VAMP7, ATP2B4, CASP2, NIPAL3, WDR73, METTL25B, FERMT3, HGSNAT, KDM5B, IL6R, HEXD, MAP3K3, USP48, HSPA13, RBM7, FGD3, TAGAP, IKZF1, SUCO, TAF1D, CCND3, RSRC2, TPR, UBE2K, NEDD9, ZNF445, GSDMD, ARMC8, TXLNA, AP3D1, LYZ, KCTD20, GALNT10, FRYL, DNAJB14, U2SURP, ASXL2, GMCL1, ARHGAP25, NUP54, ARHGEF1, ANKIB1, MICAL3, RAB3D, CTDNEP1, CRK, PCGF5, UGP2, SERINC3, ARL5A, NBPF9, YTHDC2, CHMP1A, GCSAML, CLIP1, PAXX, DDX39B, CEP63, KANSL3, CBX4, VPS13B, WBP2, PPA2, CGGBP1, ZBTB37, TNIK, TSNAX, TMEM154, ARHGAP9, WAPL, EIF4EBP2, GATAD2A, CCNDBP1, PITPNA, TLK2, CAMK1D, ADAR, STAT1, PACS1, WDR1, DNAJB9, WSB2, UFD1, ZNF44, SPTAN1, VIRMA, GPBP1L1, SCFD1, DDX5, FBRS, PFKL, LBR, MOB1A, ZC3H13, ZSWIM8, FAM76B, YPEL2, HUWE1, ARL5B, PTCD3, SLK, CD53, RESF1, MAP3K21, ZC3H4, ARHGAP15, U2AF1, ARHGAP26, CHTOP, DENND10, ZNF107, ZNF506, NOSIP, CABIN1, OSBPL9, VPS53, PIBF1, TRAPPC10, JKAMP, DGLUCY, DOCK11, ZNF326, DCAF15, RAB1A, SFSWAP, ADD1, ITGA2B, GOLGA7, NOL8, CAPN12, CCDC186, TRPM7, FMNL1, NFX1, TTLL3, CHTF8, CASP8, ARID2, CNR2, ETS1, GAB2, SAFB2, ZNF148, SEL1L, PAK2, ANKRD12, ANKRD17, ARSG, ESCO1, LPAR2, CYBC1, CCDC69, VPS13C, NUB1, UBE3A, STAG2, CDK13, TRIM52, RBM17, PALLD, DBNL, BBIP1, NNT, TKT, CUL3, CHN2, PHF11, LSP1, RYK, RBM26, APPBP2, PLEK, ARFGEF1, AKAP11, PSPC1, USP4, GATAD1, NOTCH1, DDX41, SOX13, SNRK, PDIA4, MSL2, RASGRP2, SELL, RSF1, DDA1, MTR, NTRK1, MED13L, TASOR, IKZF2, PRRC2C, TENT5C, GSE1, NBEAL2, IL10RB, METTL14, HDAC10, LRRFIP1, ATP10D, GOLM2, HNRNPUL1, SLC39A7, ZRANB1, RIGI, RRM2B, OSGIN2, DAZAP1, NR3C1, DR1, CREBBP, HERC3, ARHGEF2, SLMAP, GPS2, TMC8, SPTBN1, EMILIN2, STXBP3, STX4, RPRD2, HEATR5A, ACTB, ABHD2, RNF144A, CCDC125, CBX6, VEZF1, GIT2, HK3, ADARB1, CCDC126, ABHD11, EHMT1, EEF2K, SP100, HDAC3, MAPRE2, SAMD9, CCZ1B, TMUB2, TUT4, SSBP2, ANKZF1, BTN2A1, DCAF11, SBNO1, MBOAT2, KIF20B, SMARCC1, TERF1, PCSK7, BCAP29, EEIG1, C1GALT1, NRDC, GPSM3, CKAP2, AMZ2, P2RX4, OTUB1, OTULIN, ODR4, SURF1, C16orf54, PLK3, MBP, ABCA7, NUP50, STK4, CRBN, PARP8, C19orf25, SH3GLB1, CSF2RB, SCLT1, REST, BIRC6, KCNK6, PLD3, EPN2, MCOLN1, TTF1, CHD3, KATNA1, GGA1, CCR3, CRLF3, PABPN1, RUFY3, CAB39, C9orf78, RAB8B, CHD2, PPP6R3, SLC44A2, SFXN3, EXOC7, CORO7, GNL3L, UPP1, RNF4, UPF3B, ZNF800, APBB1IP, MAPK3, POR, ZCCHC8, LDAF1, HPS4, ANAPC5, GALNT3, ATP6V1A, COPS7A, CARD8, SUZ12, DDX3Y, COTL1, OSBPL1A, TM9SF2, USP11, IL17RA, VPS26B, ZC3H14, REEP4, OTUD5, DAPK2, TIA1, PSMD12, POLR2B, ASH1L, SARNP, MRPS31, HLA-E, REPS1, CERK, SYMPK, SLC45A3, SHKBP1, DCAF8, ATP6V0A2, PEX1, FOXN3, VTI1A, DEDD2, LMBR1L, PRPF8, LGALS8, ENTPD4, STK11, PSEN1, SULF2, GNL1, PCNX1, KLHL28, PSMB9, CNPPD1, BDP1, IL4, ZFX, ELOF1, SGPP1, RGL2, FNDC3B, VPS4B, JPT1, LRP10, LRCH4, ACTR10, CLK4, CCPG1, ZNF7, SSH2, FLNB, SHPRH, BTN3A2, TOP2B, CILK1, ATP6V1C1, TCIRG1, PIKFYVE, AKAP9, CCDC159, SLC35H1, OSM, OARD1, EPB41, CENATAC, RECQL, TCOF1, GRIPAP1, GALNT11, HNRNPA3, HLA-F, CLK3, TMEM131, OSTM1, SCAMP1, RUFY1, RAD1, RNF167, HSH2D, SUPT5H, CALCOCO1, IQGAP2, SPECC1, SLC25A36, ERC1, BAG4, NADK, TBC1D10C, OSBPL11, PIK3CA, PILRB, ZFTRAF1, TOX4, VPS13A, MAN2C1, TOPORS, CCNL2, PPP4R2, LSM12, EDRF1, PPM1A, TRABD, TRERF1, TRDMT1, AHCTF1, ZMAT1, MXD4, RBM25, AGTRAP, BNIP2, IRAG2, DCAF13, U2AF2, ATG16L2, ATP6V0B, BRD9, ARPC4, CASC3, HSD17B7, PPP6C, ADIPOR2, ARHGEF12, PLEKHA3, TCF25, EGLN2, MVP, SLF2, NT5C, UBXN4, USP22, ASRGL1, NRDE2, KIF5B, UBTF, ATP9B, SEPTIN6, DNAJC7, NUP214, XBP1, HPS1, NEMF, ARL11, GOSR1, NELFB, TRNT1, EGLN1, SLC33A1, CLSTN1, ABCC1, TAB3, CSRNP1, FAM13B, BKGD, AHNAK, PRMT2, SEC63, SEC31A, PPP3CB, ICAM3, EIF4E, GTF2I, TMX3, HNRNPA1L2, COPA, EPM2AIP1, SIRT2, PRR14L, NDE1, CARHSP1, PPP2R5A, WDR70, PRPF38A, RAP2A, MIS18BP1, RAB4A, PEX16, WDR48, CHPT1, MIGA1, LTN1, FYRD1, OSBPL8, RO60, ZNF43, MBD1, SNX13, AGFG1, KRIT1, ACLY, KBTBD2, PIH1D1, MSRB3, RHOT1, LPIN1, NAP1L4, DHX36, ALS2, NSD3, DENND11, WDR75, OGG1, SPPL3, RAB6A, TNRC18, FAM217B, KPNA1, RNPS1, NUP98, GOLGA2, PPP2R1A, PPP4R3B, NRIP3, CHMP6, ZCCHC3, MTM1, CPSF7, SHFL, VAV3, DMTF1, SORD, CBX7, IDS, FAM110A, COA8, DSTYK, DPP8, IRAK4, MYO5A, CPSF6, MAP3K11, ANKRD27, CSF3R, SUB1, DYNC1LI2, MTRF1L, EXOC3, TAX1BP1, TRIP4, ENOSF1, PTPN7, ZBTB44, CNN2, CERT1, PTPN18, LASP1, CARS2, APOBEC3A, C1orf52, TMF1, DENR, ARIH2, SP110, ATN1, PTTG1IP, TBC1D5, TRAF3IP3, CAP1, CDIPT, ILKAP, PAAF1, TNRC6C, FEZ2, HMGA1, PPP2R5C, CHKB, NARF, NCOR1, HSD17B4, MON2, PPP1R18, MARCHF8, CHCHD5, CACNG8, TRAPPC6B, SLC30A7, RNF19B, USP8, PPP1R12A, AKAP8L, PGGHG, STX12, CLC, ZNF655, NUMB, SLC35A3, SLC60A2, RNF103, CBFB, ULK1, CREB3L2, AP1G2, ITFG2, SOCS2, S100PBP, ZFR, HP1BP3, MPPE1, TP53I13, STAG1, EFHC2, SPOP, MAML3, CCNK, IBTK, PHYKPL, LRCH3, HMBOX1, YAF2, RPP30, HERC2, ZZEF1, FADS2, TMEM106B, PAF1, AGTPBP1, FDFT1, ATP2B1, APAF1, RNF38, SMARCE1, KDM3B, PI4KA, MYCBP2, SNTB1, ZNF721, EIF3B, PIP4P2, BTBD7, PTPRCAP, TAF8, RBM48, PAFAH2, ELP1, HMGXB3, SMARCD1, RTF1, HLA-C, RNF11, TGOLN2, KLF13, TRIM25, MGA, RNPEPL1, CRISPLD2, GSK3B, DNASE1L1, MED17, DCAF6, KIAA0319L, SNTB2, ASXL1, P2RY8, GNG2, SFXN1, XPC, CLEC12A, ACIN1, ZNF440, IPO7, SEMA7A, ARHGAP1, ZCCHC7, PRRC2A, SYNRG, ABHD3, ZNF516, NMI, CASP3, ZNRF3, SRSF10, FMR1, KIF3A, SMARCC2, RBM10, TOR1AIP1, KPNB1, DEF6, SPATA13, DNAJC3, ATP6V1B2, UBAP1, PIM1, PTPRE, SUGP2, ANGEL2, ZCCHC2, HTT, FCHO2, KPNA6, GOLGB1, ESYT1, CD200R1, UBR2, ENPP3, MSN, TOR1AIP2, NCOA3, CSAD, FAM193B, SMARCD2, HLA-B, APC, PRKCB, DVL3, TMEM243, PRPF3, GATAD2B, TFDP1, RIOK3, CHD6, CTBP2, KRAS, SETD5, ORAI2, MBD4, HLX, DENND1B, ARRB2, RALGAPA1, SMAD4, RNF24, RASSF5, BCLAF1, BIRC2, UHRF2, CCNT1, ZBTB11, SACM1L, SFT2D2, GLS, CACNG6, EP300, RARS1, ITFG1, CHD7, RAB11B, GIGYF2, NLRC5, RASSF1, FRAT2, HYCC1, RAB31, STX3, OGDH, TMEM259, PTAR1, MLXIP, ARL6IP6, GK5, RNF169, IP6K1, DIP2B, DPF2, STARD4, PAPSS1, LPCAT2, C6orf89, DCAF5, WDFY2, DENND4A, CCDC47, KPNA4, EIF2B1, ZC2HC1A, RNF115, TLE5, NDUFV3, EP400, GLYR1, PTPN12, STX16, DIAPH1, THRAP3, MEX3C, RABGAP1, MAP4K5, KDM2A, AIF1, ADSS2, GAB3, KMT5A, LYST, PURB, RAPGEF2, USP25, ZNF609, XAF1, CRCP, ATP2A3, ZNF100, FMC1-LUC7L2, BPTF, LPXN, ATP6V1H, MTHFD2, STIM1, ZNF281, BLOC1S6, NAAA, ACTN1, MED6, DLG1, RAB4B, KIAA0513, HACD4, MMP25, EHMT2, CSNK1E, VAMP4, NCK1, RABGAP1L, GRAMD1A, PHTF2, HEATR1, LMTK3, RUFY2, ANKRD13D, PPFIA1, TMEM203, UBN1, KIAA0232, NDUFS2, ASCC2, MKRN1, RAB2B, PPP2R5E, CR1, ADGRG3, TMC6, IFNAR2, MRPL28, CDK5RAP3, AGO4, RDH11, ESYT2, DOCK5, EXOC4, DDX46, TM2D1, UTP18, PKN1, PDZD8, IREB2, CLINT1, DMAC2L, SVIL, PPP2R3C, CWC25, RNF10, TAF15, BAZ2B, SCAND1, INPPL1, DCP2, C3orf38, GON4L, PAN3, SMNDC1, PRKCD, LYPLA1, NGLY1, SRPK1, ITGA4, SRSF4, BRD1, SECISBP2, PPCS, ANKRD44, FBXW7, PEX2, ABCA5, NIBAN1, TRIM27, HAPSTR1, SNAP23, SPCS3, VCPIP1, ATAD1, NHERF1, NFYC, FBXL3, MADD, NLRP12, ICE2, NCSTN, ERCC5, EDEM1, DUSP3, TMEM165, AKAP8, SLC10A3, SLC66A3, DDX42, CDK19, KIF21B, SLC4A1AP, PTPN1, FBXO33, ATP11B, PBXIP1, SMURF2, TSPAN14, HEBP2, LITAF, SNRNP70, PLAT, NECAP1, MAGT1, HMGXB4, TSEN34, FNBP1L, DYRK1A, YJU2B, NBR1, UNC13D, MOB2, SPART, MLLT10, SIGIRR, UBAP2L, COMMD8, SAR1A, SASH3, BAZ1B, ZNF37A, JADE1, SRSF5, ZNF618, CLEC2B, UBR3, PARVG, SENP5, FCGR2B, NCF4, PAFAH1B2, UBXN6, AEBP2, NIN, TRAM1, RNASEH1, DYNLL2, IDNK, EVI5, CNOT1, ARID4A, SNX20, PNPLA8, TMED5, ZRANB2, CBR4, DLX2, PYGL, MANBA, ARID1A, TRAPPC12, TRIP11, PPP1R15B, CCM2, USP49, DDB1, VPS13D, SETX, EPAS1, DNAJC13, FAM117A, R3HCC1L, SP140L, ZBTB20, PCID2, NUDCD3, CD164, STK24, TMEM183A, BRMS1, DCAF7, ZBTB35, PIK3C3, HRH2, SLC35E1, ACTR3, PSMD6, YIF1B, ADAM10, LIMD2, ATG12, IRF1, PRKAA1, HSD17B11, ZNF276, BPNT2, TCP11L2, MARK2, SIKE1, SLC35E2B, ABR, ZNF75A, OXLD1, PML, CFD, ACAP1, LRBA, PPP1R9B, UBR1, FAM111A, KCNE3, TBK1, LARP1, SF3B3, FBXO11, SPTLC2, KIN, TYK2, DMAP1, TTLL7, ICE1, KLC1, SDCBP, ELK4, BICD2, TFDP2, FLII, SEC16A, DCP1A, ISG20L2, DRG2, MRNIP, ALOX5, PSMD13, COP1, NHLRC3, BUB3, ARHGAP45, RNPC3, RNF34, EXOC6, MGAT4A, METTL16, TMEM245, IPO9, MYO1F, DOCK2, DPEP2, RAB3GAP2, CCDC88A, ERICH1, TTC14, FCGR3B, PNPLA6, TRIM38, POLG2, SMC4, TNPO1, ACAA1, ITGB8, SMC6, MED28, HNRNPA2B1, LNPEP, SMG6, GRN, BMAL1, RNF168, C21orf91, GNPTG, MINDY1, NPLOC4, FLI1, ZNF254, PTAFR, USP32, ANKRD49, ZNF791, TBC1D1, SUN2, STXBP2, JAK2, UBQLN2, CSNK1G2, SMU1, ERAP1, DDX52, CCNC, INO80D, ZKSCAN1, XIAP, TBL1X, R3HDM4, FNIP1, RPN1, PIGX, IL16, MINDY2, RAB10, LUZP1, LONRF1, OSBP, KMT5B, CLCC1, VAMP2, GTPBP8, SNX1, IQSEC1, ZC3H7A, UBA7, PPP6R2, FHIP2A, ANKLE2, CCDC93, LMBRD1, NDUFA10, GSK3A, LEPROT, HSDL2, CSDE1, CYB5R4, HSPA14, KCMF1, CTBS, DENND6A, RARA, ERN1, RCC2, YTHDF1, AASDHPPT, MAX, NSD1, GGPS1, SIN3A, ATF2, RBL2, TAP1, RBM4, UBE2R2, GPCPD1, FLNA, IGF1R, DHX38, CLN8, HIPK2, NOL11, ZFP90, CD47, NSD2, DLST, ARRDC1, CEP95, PRKAR2A, AKT2, NAP1L5, STAM2, UBA3, LAMP2, BRD10, ISG15, CTDSP1, PAIP1, ZNF397, CYB5B, CKAP4, HERPUD2, WWC3, DHX15, KIDINS220, PPIP5K2, ROCK2, RHOT2, LAIR1, MAPK11, TMEM50B, USP7, RHOQ, SINHCAF, TM2D3, MAN2A2, DNAJB12, SMIM14, RC3H2, SLAIN2, PPHLN1, MPST, TANK, FES, UBR4, VPS37A, ACVR1B, NLRP1, CCND2, DENND4C, AKIRIN1, USO1, TSC22D4, NFE2, MED10, SEPTIN9, CLTC, RAB11FIP1, ZNF394, TPP2, ROCK1, ARIH1, MAPK14, ATF6B, FRY, SMARCA4, EIF3A, MIB1, KHDC4, RASSF2, BLTP2, GLRX2, PPP4C, SRSF11, UBE2B, SMAD2, EIF2AK1, CDK5RAP1, SLTM, MAU2, FBH1, USP47, EHD1, TPGS2, LCP1, CDKN2D, DELE1, TERF2IP, RETREG2, TPD52L2, FOXJ2, HNRNPUL2, SCNM1, CDS2, SLC24A3, LRCH1, FYB1, TLN1, SENP7, RLIM, FGFR1OP2, RAB11A, GNB2, ZNF33A, TIPE1, KARS1, HIBCH, PPP1R12C, HERC1, ADNP, MOAP1, OPTN, ZNF280D, CPNE1, KLHL20, CUL2, TRNAU1AP, SUPT20H, GOLGA3, C11orf21, DERL2, GSR, SCYL1, CDK12, TNFSF10, PCF11, SLC25A28, KDM4C, RSRP1, IMPACT, LARP4, DOK3, APEH, STAU1, DGKD, YY1AP1, ZMAT2, ZNF439, H2AC6, ZFP14, KIAA2013, TAFA2, PRPF40A, MPHOSPH8, ALDH16A1, RFLNB, USP16, RAB18, TERF2, HBA2, SLC39A10, SMPD1, RANBP3, RNGTT, SMARCA2, SOS2, SMC1A, ZNF160, CCDC32, UBE2I, USPL1, TRPM6, USP3, LST1, KDM5A, ZNF24, TSPAN32, SLC46A3, SDHAF2, MAP7D1, SHOC2, NBPF1, ZNF106, MRFAP1L1, ANKHD1, PDE12, ADCY7, SFPQ, DDX6, NCOA4, ZMYND8, SEPTIN1, IWS1, CREBZF, STK10, SF3A1, UTRN, CYRIB, SLC67A1, ATXN2, MIDEAS, ARHGAP30, SAR1B, TMUB1, ORMDL2, LMBRD2, PIGQ, PIM2, COMMD2, ATXN3, PHF12, WIPI2, TCERG1, UBE2J1, MBD6, GPATCH8, TNKS2, PRNP, STX17, COPB2, BIN2, ZNF652, HRH4, FAM222B, MTERF4, RAF1, SREK1, TUBA4A, KMT2B, POLR2J3, C3AR1, CLPX, PTP4A2, BTK, CORO1A, KLRG1, SYK, CDC73, PCM1, PACSIN2, SETD2, DHRS7B, ASH2L, PPP1CA, SAMD4B, POGK, HNRNPD, CNOT4, BAG6, RAP2C, TPST2, SRP54, ARID1B, CTNNA1, RBBP5, DERL1, E2F4, SIRT7, RAP1GDS1, ZBED6, EIF2B5, EVI2B, TP53INP1, COPG1, USF3, DNM1L, DYNC1LI1, UBN2, KDM4B, LASP1NB, WWP1, PBX2, RIT1, ORMDL1, CTSS, STK38, HBB, TTC5, SPPL2A, CD55, RNF20, RELCH, PLA2G6, NT5C3A, NLK, STARD3, PSMD11, ZRSR2, PTPN2, NPRL2, MS4A3, CD58, PHF20L1, MAP3K7, PKN2, ZFAND3, COX19, GALNT7, WDR11, TSFM, OSGEP, USP33, NCK2, NAPG, TMEM167A, MTX1, MACROH2A1, ELP2, FBXO7, NCOA1, MTF2, TPM3, NSUN5, CYTH2, WASF2, MLX, PRKX, RALGAPA2, LIN7A, PBRM1, ITGAM, VCP, ACAP2, AKAP12, ILRUN, SLCO3A1, CD244, MCTP2, VGLL4, MLKL, SIK3, CYP20A1, ARHGAP4, TAF1, PRPF4, DACH1, COASY, RB1CC1, ECD, LRRFIP2, RBM33, MYSM1, PPP1R2, CPT1A, RSBN1L, CUL5, PSME3IP1, NOC2L, STK32C, TTC17, ARMH1, HNRNPU, SSU72, ANAPC4, SCAF8, DIDO1, ANTXR2, SP4, CMTM6, ZFAND2B, NAA16, SAP30BP, PRPF38B, SRBD1, CDK6, STX7, TXNRD1, DHX8, ST3GAL6, MAP4, GALNT1, CYLD, FBXW2, RSPRY1, VCL, MAN1B1, GDPD5, DIP2A, OS9, EML3, GTF2IRD2B, ADAM19, TNFAIP8, GXYLT1, ETNK1, TMEM87A, PTPN4, STMP1, GATA2, OGFR, SLC2A6, STK26, SRPK2, ARID4B, AP3B1, CTDSPL2, RASGRP4, MYO15B, KCNAB2, SLC25A13, SF1, STXBP5, RCOR1, AASDH, BTN3A1, BSDC1, PIAS1, DDX23, NPEPL1, RIPOR2, TMEM167B, NUDT4, CHD8, PPP1R35, PTMS, MYADM, ZNF430, GCA, MOSPD2, WDR20, EIF4G1, TTC19, KLF5, SLU7, PIP4P1, DNAJB11, TRIP12, MAN1A1, TRIM41, HHEX, MAP3K1, FCER1A, ELAVL1, AGO3, PTPN6, M6PR, VPS37B, MED15, NIPA2, BAZ1A, ANKRD11, ACOX1, DNAJC2, OGT, HIP1, ACSL3, HK1, DUS1L, MARK3, PLCB2, NUP160, CCAR1, STAT5B, BBX, PPID, CAND1, RBM23, PNKP, CYFIP2, APOL6, CA8, UBLCP1, GOLGA4, RRAGB, PDPK1, NCKAP1L, ASB8, DOCK8, LONP2, MTCH1, CNTRL, BOD1L1, FBRSL1, MNDA, EMP3, ZFAND6, POLK, EML2, MAFG, CNOT8, NFATC2IP, GRB2, EZH1, TMX4, PIGT, LAMP1, PSMC6, PPIG, KATNBL1, CCP110, SH3GLB2, CCNT2, MIA3, RBBP6, RBM12, SLC27A3, RRAGC, SUPT6H, SSH1, ADPGK, POLM, PSIP1, ZDHHC6, FBXO9, ZMAT3, NKAPD1, MCRS1, G6PD, TMEM222, CDK2AP2, TMEM164, TIMCC, TGFBR1, EXOC5, ARPC1A, ITGB7, PPP2R2D, GNLY, DDX60L, ATF7IP, RCOR3, STARD7, NUMA1, PARP12, EPC2, PHF1, RCHY1, NSFL1C, VTA1, CXXC1, GGNBP2, CAPN1, RALGDS, PCMTD1, UBE2Z, PDLIM5, PRR14, HHAT, NAA38, PTPN11, EPS15L1, ARL8A, NSMAF, CASP4, AKAP10, PCYT1A, RGS21, AGO1, ZC3H18, DGKZ, GOLPH3, YLPM1, CCZ1, RTN3, USP24, DHRS1, TM7SF3, LIMS1, YY1, LYRM1, FAM120A, CSRP1, STK25, TRMT1L, HDAC4, GAPVD1, ALG13, KLHL36, MOB3A, TOGARAM1, CHFR, CD46, IFITM2, SMPDL3A, CCDC14, PPWD1, ADD3, NUS1, SECISBP2L, INPP5A, ATAD2B, TRADD, SART3, DCUN1D1, CHST15, MAPK1IP1L, OSER1, TTC39B, JARID2, MYH9, YPEL5, CRTC3, PHKB, XRN2, CCDC66, NRROS, SF3B2, SCYL2, TBXAS1, CTDSP2, CSK, AKAP17A, ANKRD28, MARCHF7, PHKG2, CTSA, UBE2G2, SEC61A1, SHISA5, TASOR2, XPOT, SLC35B1, CEBPB, ZNF224, MYB, FOXN2

Column: Table_1.xlsx-Table_S4-Unnamed_30
Caption: 1A  from GSE155698 (24). Based on canonical cell markers mentioned in Methods ( **Table S1**)  Click here for additional data file
Genes (648): CEBPD, KCTD20, YWHAE, BRD4, ME2, HSPB1, CXXC5, METTL9, MANF, IFNAR1, RNF181, CCT2, CERS2, MARCKS, ACADVL, CISD2, RIT1, ACAA2, MRPL17, IDH3G, FCGR3A, PTP4A2, BCAT1, SRSF9, CEP350, ZC3H11A, CHTOP, RAB8B, KPNA4, SLC43A2, CLN8, LDHA, FTL, SPCS2, BLOC1S1, THRAP3, LMAN1, COXFA4L3, BTG1, CYBC1, NUDC, HCFC1R1, NUPR1, TAPBP, DNAJB1, ARL4C, PLIN2, RAB34, EIF3J, ZMAT2, PPP1R15A, CFLAR, MGAT4A, ARL6IP5, HSPA1A, ZFYVE16, RBM25, CSF2RA, CHCHD1, STXBP2, HCLS1, APLP2, PIM3, CNDP2, GTF3C6, ZFAND5, HIF1A, CTSB, TMED10, SRGN, MKNK2, TOP1, LPP, HIPK2, SLC43A3, ZMIZ1, RABL6, HLA-C, SLC31A1, MYO1G, PLD3, CANX, COPB2, DHRS7, MLEC, C1QBP, EEF1D, PHC2, TXNL1, KDELR2, GRPEL1, MPP1, RHOA, SYNGR2, EIF4G2, GGA2, ADAP2, ATP6V0E1, NPC2, SNRPA1, DNPH1, CLIP1, IRF1, CLTC, CHMP4B, TANK, SMAP2, GOLGB1, APBB1IP, TUBGCP2, TMEM205, PIGT, CUEDC2, SEC31A, TXN, FUCA1, TGM2, B2M, GNPDA1, FAM107B, ADAM8, CALM3, COMMD3, RAB1A, NFKBIA, MT2A, DCP2, STAT2, RNASE1, TUBA1C, TFEC, UPP1, IL4I1, NDRG1, PLP2, TSEN34, IL6R, P2RX4, PSMB3, ACSL3, THOC7, CSTB, PLA2G7, APOC1, NSD3, JPT1, TNFAIP3, GRINA, URM1, DUSP2, SCO2, SCARB2, KIAA2013, HLA-F, VMA22, FN1, PPP1R12A, EFHD2, CCDC47, SNRPB, CREBRF, UTRN, TRAPPC2L, LSP1, ZEB2, PHF20L1, CTSA, CD63, ABCA1, GSTO1, SKIL, JARID2, GPNMB, P4HA1, SPCS3, AP3S1, APP, TMEM141, LRP1, PITHD1, MGST1, RNASE6, RO60, PPIB, LRPAP1, FCN1, GPX1, SLC66A2, SLC2A3, TLR2, S100A9, UQCRC2, HADHB, VCAN, IER3, CCDC107, TXNIP, DGCR6L, PPIF, BAG6, NOTCH2, RGS2, NAMPT, TTC3, ZFP36L1, CFD, LAMTOR5, CD300A, MRPL21, OTULINL, MAP3K2, WDR33, CEBPZ, HMGB2, CA2, ST14, FOSL2, UBE2A, NBPF10, AGPAT2, DSE, OSBPL8, CALHM6, ATF5, RNPEP, PGAM1, SORL1, UGCG, YIF1A, FCGR2B, ADAM9, S100A8, COMMD8, MACF1, CSGALNACT2, SLC39A1, CTSL, EML4, TAF12, MCUR1, ADH5, DHRS3, CES1, LGALS8, DOCK5, CHMP2B, MCUB, PRNP, TMEM179B, HINT1, SIVA1, REL, COPE, NAGK, DNAJC3, CDK2AP2, TAOK1, NDUFC2, SMAP1, CNTRL, TMEM167A, PKM, HAVCR2, SND1, LSM3, DNAJC1, SNX5, COPS3, HNRNPR, PDIA4, IFI30, MRPL13, ATOX1, GPCPD1, TPR, ATP6V1A, PJA2, ECHS1, NUCLEOLIN, ERP44, TRAM1, GNB1, ARHGAP9, PKN2, BAZ2B, ANAPC15, RSRP1, ACSL4, SEC61B, USP3, DDX46, DOCK10, PSAP, GET3, GADD45B, MAFB, NAPRT, CXCR4, TRIP12, RRAGA, HSP90B1, CHD9, XPO1, ATP6V1C1, AHR, GPR65, LYZ, YY1, RETN, IGF2R, KRT10, THUMPD1, AKT1, MYDGF, HADHA, PLXNC1, HEBP2, YME1L1, MZT2A, NIT2, SEC61A1, FKBP8, HP1BP3, MRPS6, RAB5IF, KCNAB2, SF3B2, MPV17, MYO5A, LARP1, ATP1A1, MLXIP, SF3B5, GPR183, CHURC1, EP300, TPM4, PRDX5, USF2, PICALM, LSM2, MIF, HNRNPF, SLA, REX1BD, GCHFR, SLC11A1, TMEM14B, RALA, TRMT112, TPI1, GLUL, BLVRB, IFITM2, MED13L, HLA-DQA2, FUS, TCF25, GPR108, SCD, GNB4, MT1X, PLK3, MYO9B, GINM1, FNIP2, COA5, UBE2E3, MRPL12, APOE, BNIP2, NDUFV1, CD48, ARPC5, DDOST, SAT1, GRK3, LMBRD1, PLTP, BIRC6, WSB2, VPS35, GPI, CSNK1A1, TCEAL4, TMEM183A, ELOC, TCIRG1, SREK1IP1, PDAP1, SMIM7, CD52, PRCP, MRPL14, BUD31, RAB2A, VMP1, EID1, POMP, RHOQ, MSRA, SRSF11, ARL6IP1, TMBIM6, EDF1, MED10, NDUFB4, CALR, EPSTI1, CHCHD2, TXNRD1, GNAI3, NDUFA9, GAPDH, EHBP1L1, OGA, DPP7, LGALS9, ETFB, PSME2, LAPTM5, KDELR1, BZW1, VIM, RAD23B, KDM2A, HNRNPU, MAF1, CD84, TASOR, RAPGEF1, RER1, RILPL2, RB1CC1, UXT, NUCKS1, KIAA0930, PARL, NEMF, CXCL8, LGMN, SMCHD1, CYLD, ATP5PF, UCHL3, NDUFA11, PAFAH1B1, GNG5, HLA-A, BNIP3L, GALNT1, PNRC1, MZT2B, DYNLT1, IFNAR2, ACIN1, GLG1, PRELID1, VKORC1, HM13, XIAP, HSPA1B, NDUFS6, DDT, SEC61G, LMAN2, IL10RB, SRSF4, CDC26, RNASET2, NRIP1, PHPT1, SNRPE, IKBIP, CNPY2, TYROBP, HERC1, ADD3, AIF1, NABP1, CYB5A, ITGAE, PTPN1, CELF2, ACOT13, ERO1A, ANXA1, MARCO, OS9, SH3KBP1, UFL1, ZYX, FNDC3B, RAB32, ACSL1, P4HB, PDIA3, LSM6, CD36, MCOLN1, LGALS1, SDF2L1, C14orf119, POLR2A, IAH1, IDH1, SUZ12, GPRIN3, SAMSN1, LGALS3, CTSD, DDIT4, HERPUD1, AP1B1, VPS4B, H2AJ, NQO2, PHACTR1, FYB1, TERF2IP, CYRIA, VMA21, MS4A6A, PSMB4, MRPL40, NENF, HMOX1, USP9X, FCGRT, SYK, AQP9, TMED3, BAZ1A, WIPF1, SQSTM1, CSNK2B, PSMA1, SF3A3, ELF1, TFG, IL1B, TNFRSF1B, NPL, PLEKHM2, U2AF1, HSBP1, IMMT, UBE2J1, SMG1, PTPN12, ITGA4, CDV3, UBC, TMOD3, FKBP2, ANAPC11, GSTP1, PDIA6, APOBR, EPB41L3, TYMP, SLC8A1, PPP2R3C, DDB1, TIMP1, MS4A4A, GATAD1, ALDOA, CEP170, TMF1, CREG1, ENO1, IGFBP7, SLC3A2, UBXN4, LILRB4, PRPF6, M6PR, RAB21, FTH1, ACTN1, EMP3, PAPOLA, UCP2, RNF7, HSPA5, CPNE3, KRTCAP2, BASP1, RBM42, KLF10, BLOC1S2, SMDT1, PDCD5, SLC16A3, COMMD4, PPP4R2, FABP5, FKBP5, TTYH3, ADM, MACROH2A1, CHMP2A, HMGA1, EAPP, SWAP70, FLOT1, MTCH1, ANXA7, JAK1, SSR4, ARMCX3, HLA-E, AGTRAP, SLC25A37, ASGR1, UBA52, HMGB1, ARLN, GCC2, ALDH2, PSMD8, OAZ2, PDXK, NDUFA2, PITPNA, MSRB2, RIOK3, CYFIP1, NDUFAF8, BID, TAF7, SELENOW, NINJ1, SOD2, EIF4E, TMEM176A, XRCC5, ECH1, SYNCRIP, BPNT2, SNRPB2, GRB2, CIB1, CDC42SE1, KCTD12, HMGN1, ETV6

Column: Table_1.xlsx-Table_S4-Unnamed_31
Caption: 1A  from GSE155698 (24). Based on canonical cell markers mentioned in Methods ( **Table S1**)  Click here for additional data file
Genes (555): INTS10, ARRB2, TMEM14C, HMOX2, TSNAX, UBE2D1, HLA-DOA, MRPL33, PLAU, AAK1, ANXA5, BST2, SNX10, S100B, ATP1B1, OSER1, PDCD4, S100A13, TENT2, DBI, EVL, OPN3, PLSCR1, BAX, REEP5, NDUFV2, TM2D1, MID1IP1, DOK2, HEBP1, H1-10, ANTKMT, NDUFA5, PIN1, PAIP1, MAN1A1, IFITM3, RBPJ, PGM2, UBE2G2, ZNF644, FABP3, ZNHIT3, FLOT2, LST1, CXCL16, ALOX5AP, FDFT1, FNTA, LYST, ZBED11, GLRX5, GSTK1, HLA-DQA1, HPCAL1, MIF4GD, TRIR, CBFB, EIF4A2, EMC10, EEF2, SUN2, IPO7, SLCO2B1, PMP22, NHP2, CD164, GLB1, ATP5MC1, SLC1A5, FKBP15, CD59, APOBEC3C, CYCS, CCDC112, DNMT1, LPCAT2, LSM4, GTF2I, SRSF6, HLA-DQB1, ARMC10, DECR1, ITGAM, EEF1A1, STX18, APEX1, PAG1, KTN1, RBCK1, ITGAX, FES, STRAP, SRGAP2, GLDN, PANK2, SCP2, WDR41, PDCD6IP, MX1, TGFBI, ANXA11, CCL4, HCST, ARHGEF1, DOCK8, PTPRE, RBX1, IQGAP2, CD74, CTBP2, PPARG, NDUFB6, FOLR2, AIP, WNK1, LMNA, NAA38, PSMB8, JUNB, NUTF2, UBL5, RSL24D1, TOMM7, MCEMP1, TEX264, INSIG1, SIRPA, PLBD1, GTPBP4, ARL4A, PEBP1, SPG21, HNRNPA1, NSD1, SELENOS, LAT2, SLC39A10, ATP5F1B, PSMC6, CDIPT, CAPG, S100A4, ABHD2, HLA-DPB1, CYTH4, DDX5, PLAAT3, TRIM27, HLA-DRB1, TREM2, COLEC12, SHARPIN, RABGGTB, CLEC7A, CCL3, ABI3, C3AR1, CD1D, CBL, ADI1, TADA3, MNDA, RBM39, HLA-DRA, CAB39, UQCRB, CLEC11A, EGR1, ALCAM, HAGH, SEPTIN11, ABR, TECR, CD33, FKBP1A, SAMD9, MX2, POLR2L, EIF3L, CD9, TBXAS1, DOCK11, FCGR1A, ATRAID, GSN, ICAM1, ELOVL5, EIF3G, PLXDC2, SNX2, MEF2C, CXCL2, BLTP2, NDUFA3, KLF6, ICAM2, FCER1A, HBEGF, PUM2, EGR2, CBX6, GLIPR2, SULF2, DUSP1, RBM22, PYURF, INHBA, CNPY3, UNC93B1, G3BP2, EIF2S2, LTAP1, CNPPD1, ISG15, PAN3, UBB, TMA7, TMEM123, DERL2, SQOR, RGS10, RNF166, IFI16, PTPMT1, BTG2, CTSC, GADD45GIP1, HIGD1A, GNA15, BHLHE41, GRHPR, HIGD2A, CXCL3, DNAJB14, GCA, TRIM28, RTCB, NSUN5, PPP2R1A, HSPA8, VPS41, PPA2, HLA-DPA1, DUT, TLE5, DEDD2, S1PR4, FRMD4B, CHP1, TSSC4, COX5B, SPN, EIF3H, ATP1B3, ABHD17A, C16orf54, EIF2A, ARPC5L, IL17RA, COPZ1, AMD1, CH25H, SLC7A7, SH3BGRL, IFI6, KLF4, COX17, COPRS, CDC37, AKIRIN1, ARIH2, STING1, OTUD1, ETNK1, AHNAK, CAMK1, MRC1, PABPC1, GSPT1, TMX3, TKT, NIPSNAP2, CHCHD10, SLC25A36, SGSM3, TOB1, ARHGAP15, TMEM219, ESYT1, CD300LF, MRPL35, TMEM165, PILRA, FGD2, CD81, MYL12B, N4BP1, SNX9, SPATS2L, CMTM6, BST1, DNAJB12, TNFSF12, TAGAP, GUSB, TSPO, JUND, FCGBP, ZNF593, NFIC, KLF3, ADSL, ZNF148, ZFP36, PAPSS1, TPT1, CDC42EP3, CD37, TMEM33, SH3GLB1, POR, ERGIC2, PCM1, RAC2, ATP5MK, BLVRA, IGSF6, SMU1, ENTPD1, GNAI2, SCIMP, SLC25A11, MTLN, PTMS, CD83, UBA1, S100A6, ARPC1B, PIM1, CMTM7, YTHDF2, ELOB, COX16, SMIM15, ZC3H13, ITGAL, TWF2, LYPLA1, TMEM258, CSRP1, SLIRP, MRPS15, CCND3, SF3B6, LPL, HDAC2, NEU1, PSMC1, FGD4, AGPS, MYD88, AKAP13, RHOB, APIP, ID3, WDR43, CNIH4, XBP1, VASP, SCPEP1, KLF2, SAMHD1, NRBF2, BRK1, RGCC, NFKBIZ, TRPV2, SARAF, NDUFB9, C6orf62, CAPZA2, RCN2, SGK1, SLC27A3, IDI1, ABHD5, CCNL1, SAMM50, MTHFD2, TUBA1A, PARP9, PARVG, CALM1, SYS1, LSM7, ERP29, CACUL1, SURF1, NCF4, C1QA, FKBP3, NAP1L1, ST13, RAB31, PHYKPL, CHPT1, TACC1, LTA4H, NCSTN, MBP, WBP2, NDUFAF2, KAT8, PTPN22, CITED2, SF1, HLA-DMB, ZDHHC12, METTL26, VSIG4, LY6E, MAF, SERPINA1, TARS1, HLA-DMA, ATP5F1E, CALM2, TUBA1B, MDH1, CMPK1, PRDX2, MYL12A, HSPA9, PTAFR, FRAT2, AKR1B1, ATP5IF1, TNPO1, PKN1, EIF3B, STAT6, PEPD, TGOLN2, BRD2, PHACTR2, RAB11FIP1, EFCAB14, ARL2, ATP6AP2, CRIP1, PPP1R9B, TGFBR2, FCHO2, IL18, PYM1, ISCU, YWHAH, TSC22D4, SERBP1, HERC4, ACP5, GYPC, PURA, ITPA, IRF7, MBNL1, ATP6V0B, FLI1, ADAM10, TMEM273, NOP53, CD40, PTPN6, CAP1, CHIT1, COX7A2L, NPTN, JAML, NDUFB3, MRPL51, ITM2B, TBCB, ANKRD13D, VPS28, ARAP1, PPP1R2, RNH1, SLBP, TMEM160, VAT1, HVCN1, HLA-DRB5, FBP1, AQP3, PDLIM2, CD302, MAT2B, NARS1, IER2, MTMR14, PRKCD, GTF2A2, GNPTG, PNPLA6, NSL1, DCXR, COMMD6, KDM6B, BTF3L4, UNC50, DGLUCY, EDEM2, IL2RG, C1QC, BIRC7, C12orf57, HEXB, METTL5, CLEC12A, SLC25A6, NANS, FOSB, PNISR, RNF130, OLA1, MGMT, MRPS26, CCZ1, SOD1, SAT2, PSMB5, C1D, BSG, PPIA, EIF2AK2, WARS1, STX8, MPHOSPH6, STK24, XAF1, SEC11A, HNRNPA0, TSC22D3, BATF3, ERICH1, SMC1A, EEF1B2, RGS14, MCL1, PLEC, PNP, NDUFV3, UBE2B, HPS1

Column: Table_1.xlsx-Table_S4-Unnamed_32
Caption: 1A  from GSE155698 (24). Based on canonical cell markers mentioned in Methods ( **Table S1**)  Click here for additional data file
Genes (703): SLC26A2, ELP1, SCAND1, SEMA4D, ALAS1, MAX, BIRC2, ARL6IP5, CTSS, MXD4, UPF2, SOS2, STXBP5, JMJD1C, RHOT2, RBL2, SLTM, AFTPH, GOLGA7, NAP1L4, SRSF11, VAV3, POGZ, FAM193B, FXR1, TKT, CLK1, SMAD2, NFKBIZ, SPI1, SEPTIN7, SRGN, DPEP2, KIF5B, SNX3, RHEX, LAIR1, DRAP1, ANKZF1, STXBP2, SQSTM1, TSC22D3, ARL5A, TES, CD47, SLC39A10, MTDH, AGO4, SEPTIN1, PTPN7, DEK, SVIL, BROX, IRAG2, MARF1, CEP63, MAP2K3, GAPDH, HAX1, HIP1, CAPZA1, HPGDS, PHC3, ZNF609, DBNL, CHD8, ARL4C, ZBTB44, TSNAX, RAB32, RAPGEF2, NUCKS1, LPCAT2, TUBB, RASGRP2, S100A8, ANKRD36, MGAT4A, TMA7, CBX3, TMOD3, UBE2H, GAB3, ITGA4, H2AZ2, TTC17, HIF1A, CDS2, IL33R, CALM2, FRY, NUP50, PPIA, JTB, HBA2, REST, FAM111A, STMP1, SMAD5, ETV6, GRK2, ASRGL1, DGKZ, SSBP2, SH3BGRL3, CLU, ANP32B, COMMD6, ANKRD44, SCAF11, RAB10, PIK3R1, PNN, OSTF1, TGOLN2, MAP3K7, CD63, WIPF1, RTN3, FYRD1, ITGAX, ARL6IP4, BTG1, MGAT1, STX4, DGKD, CCDC88A, SMARCA5, RABAC1, MT2A, GNG2, PPP1R18, EIF2S3, TMF1, DMTF1, BMP2K, TRPC4AP, ARHGAP9, SUPT5H, NBEAL2, SSR4, FOXN2, KLHL24, PDLIM7, HP1BP3, CIRBP, SMC1A, SATB1, PIK3CA, HMGB2, MYL12B, ABTB1, ACSL4, OSBPL8, MAP3K3, PREX1, TUBA4A, PSMB9, TMEM219, EIF3G, NCSTN, MANBA, U2SURP, SKP1, GRB2, SSR3, MBP, DOCK11, SELPLG, LAMP1, COTL1, CTSD, MYO1G, EIF3F, HGS, PSMD13, CD9, FNBP1L, YIPF4, CASP2, HACD4, COPE, PLIN2, PIP4K2A, IRS2, TMEM33, BTK, UBA6, LASP1, KBTBD2, KCNAB2, ACIN1, SOD2, XRN2, TACC1, TM9SF2, GUK1, CCDC14, ANPEP, HERC2, SEMA7A, LITAF, IKZF1, SLC6A6, CALM1, GTF2I, ANXA5, EXOC6, MIA3, SMAP2, RTF1, EPS15L1, SSBP1, ZC3HAV1, UBN2, SMC3, CAB39, PJA2, CDK13, PNPLA2, TIMP1, NLRP12, HSPA5, USP3, CTBP2, FNDC3B, ZNF24, COX4I1, TAF15, NDUFA1, RBM39, HSP90AA1, DDX3X, SLC11A1, RER1, HSH2D, VPS28, ZMIZ1, SPOP, SRRM2, TERF2IP, MEX3C, NBPF15, CSNK1D, PNISR, COX8A, UPP1, SUSD6, GLUL, ANP32A, TLR4, CNOT4, CREB1, ANKRD28, COX6B1, NBPF9, SFPQ, SLC25A37, UBE2R2, CPA3, RNF169, ASAH1, EID1, KIF21B, VAPA, PNRC1, STX7, S100A4, BTG2, ZFP36L1, PRKAR1A, GIGYF1, ATP6V0A2, TNRC6B, SLC18A2, PGD, GRN, PHIP, SAMSN1, SLCO3A1, KLHL36, TCIRG1, VAMP8, MAPK1, CARS2, PTPN18, AKAP12, SELENOW, ARHGAP26, PURB, FBXW11, CDK5RAP3, GK5, INO80D, PRKX, SRRM1, AGO3, NCF2, COPA, ARHGEF12, SYTL3, PPP1R2, NONO, RC3H1, UTRN, SAP30BP, DHX36, CDC37, ARID1A, USP8, KANSL3, CUX1, MECP2, COXFA4, ELK4, IL2RG, ARFGEF1, IREB2, GALC, AP3B1, NPLOC4, BIRC6, SMC4, PIGX, TPSAB1, NUP98, DNAJC7, WASHC4, HPGD, HYCC1, PPP6R3, PTPN2, RNF166, ERN1, POLR2A, FYB1, GCA, FTL, ARHGDIB, HNRNPU, NUMB, TRMT112, CALCOCO1, KLF3, RNF24, RGS19, TENT5A, PCYT1A, HECTD1, TTC39B, DNAJC3, TRAM1, KIDINS220, NPIPB5, UFM1, KMT2A, HERC4, ZMYM2, SBNO1, GSDMD, BBX, ITPRID2, XPO1, VPS13B, EIF5, CHN2, PRPF38A, HIPK1, PDIA3, SERF2, RHOQ, PPIB, CD52, ERICH1, VPS8, ARID4A, TIA1, TBL1X, GALNT10, ATP6V0B, ARL6IP6, NUCLEOLIN, ACAP2, ACTR3, POU2F2, SRSF2, ZFR, TUBA1A, POU2F1, HSDL2, NT5C2, ABCA7, PLEKHA2, SPATA13, FOSB, ITGA2B, S100A11, SERPINB1, ADCY7, DCP2, ERO1A, RERE, ASB8, TRIP12, PPP2R2A, ATP5PF, ATP5ME, CD69, DOCK5, ROCK1, FAM91A1, PIKFYVE, TPI1, BRD10, GON4L, ARPC4, RSBN1L, LYL1, CWF19L2, YME1L1, ZNF652, ZMYND8, MARCHF7, TRAPPC1, XPC, CNBP, NCF4, HNRNPD, USP53, SEL1L, PRP4K, YPEL2, SYF2, TSPO, UHRF2, IDS, LCP2, MCL1, HEBP2, HNRNPA1, WSB1, RSF1, RASSF1, DUSP1, UBXN4, POLR2B, PXN, NEDD8, LPGAT1, TMEM181, CCDC126, DYNC1LI1, ZC2HC1A, ADGRE2, IL16, IL17RA, APLP2, ENTPD4, HLA-F, TRAPPC10, ATG4B, IKZF2, PHF21A, HMBOX1, H2AZ1, EDEM3, H1-10, COX6A1, NUFIP2, U2AF1, CSF3R, PTMA, PARP8, NACA, ATG12, FTH1, TMEM164, NAMPT, TOMM7, YWHAE, RBBP6, PSIP1, KIT, TNFAIP2, RBM33, USP9X, COX5B, OGFRL1, HUWE1, SURF4, TAGAP, TMCC3, DDX6, SEC31A, KLF13, ETS1, CEP350, SF3B2, NPHP3, TRA2A, RNF130, IDI1, ABHD2, PBRM1, RICTOR, BAZ1B, UBL5, IKBKB, TUT4, MYO1F, ICAM3, PTAR1, TLN1, TRPM6, NBPF10, LMBRD2, MYL6, CHURC1, SAFB2, IFNAR2, MBOAT2, DUSP6, EEF2, PRPF38B, ATP2B4, SDCCAG8, NUDT3, PRPF6, KLF5, DENND6A, GANAB, USF2, MSL1, WTAP, VPS4B, SF3B1, CELF2, BLTP1, ATP5MG, TPR, FCHSD2, ATP6V1G1, TMEM167B, CUL3, UBE2I, CDV3, PGGHG, PSMB4, ATRX, WWC3, DHRS7, HPS4, EPAS1, LGALS1, TRERF1, ZNF800, CALR, PELI1, P2RY8, FPR1, BRD2, LAMTOR5, NFATC2IP, FAM133B, TCF25, EML3, ULK1, STK10, MARK3, DDX46, GNB1, CLIP1, TALDO1, WDR1, HSD17B4, HDC, GDPD5, RSRC2, MSI2, MBOAT7, IVNS1ABP, CYFIP2, ZC3H11A, FCGR3B, BRI3, BRD4, CHMP2A, NDE1, AKAP17A, CRISPLD2, ARLN, RACK1, CHMP4A, GATAD1, SH3BGRL, CLEC12A, FLOT1, PHF20L1, VPS29, CSAD, TNFAIP8, PCF11, NFKBIA, MCOLN1, RAB8B, ATXN1, CSDE1, KDM6B, VPS13C, PARVG, HSPA8, EPC1, INPP5D, SAT1, GAPVD1, HSP90AB1, SRSF4, HERPUD1, SPTBN1, FERMT3, SSH2, S100A9, TARDBP, HERC1, HCLS1, LSP1, RBM25, SOCS1, ZBTB37, ANKRD13D, CKLF, PPIP5K2, C1orf162, OGT, DENND3, ZFP36L2, SPEN, ILRUN, UBR5, PRDX5, TAFA2, PSME1, DYNLL1, FCER1G, FOS, USP47, EIF4EBP2, FOXJ2, ZFP36, ZDHHC17, TMED5, RNF38, BBLN, CERT1, TUBA1B, EIF3K, SPECC1, TANK, GLS, NECAP1, SRSF3, ACAP1, PLA2G6, LMBR1L, ZNF106, QKI, TXNIP, RAB37, CD46, DIAPH1, ARPC2, TUG1, STAT5B, CYRIB, SKI, MARK2, SET, AP1G1, FAM107B, DIP2A, AP3D1, ANKLE2, MMP25, PSAP, KPNA4, DLG1, TNRC18, CCDC88B, CCM2, SORL1, MED13L, HNRNPH1, UBTF, ATP2C1, LYZ, NCOA1, STAT2, RB1CC1, ARHGAP15, AKAP13, LPAR2, HBB, CST3
